Source: Rummagene, which extracts columns of genes from supplementary tables. Genes are given as human symbols even where the study used another organism, and not in the table's order.

Genes (22): GSTT1, AHR, CYP3A5, CYP1A2, GSTZ1, CYP1B1, GSTP1, XRCC1, CYP2B6, CYP4B1, GSTM3, NQO1, CYP2E1, GSTM1, EPHX1, GSTA1, ARNT, CYP1A1, NAT2, TP53, MPO, OGG1
Column: ijerph-12-02465.nxml--Genes
Caption: Results for associations of MPNs with the environmentally sensitive genes are summarized in **Table 3**  Association of myeloproliferative neoplasm with environmentally sensitive gene in case-control analysis: Odds ratios and (95% confidence intervals), adjusted for age, sex, and county 1AHRARNTCYP1A1CYP1A2CYP1B1CYP2B6CYP2C9CYP2E1CYP3A5CYP4B1EPHX1GSTA1GSTM1 NullGSTM3GSTP1GSTT1 NullGSTZ1NAT2NQO1OGG1Tp53XRCC1

Genes (19): GSTM3, CYP1A1, AHR, CYP1A2, OGG1, NAT2, XRCC1, CYP2C9, CYP1B1, GSTA1, GSTZ1, CYP4B1, CYP2E1, GSTP1, EPHX1, CYP3A5, CYP2B6, ARNT, NQO1
Column: ijerph-12-02465.nxml--Gene

Paper: PMC4377912
